Paper: PMC4818527
Gene lists read by software from the paper's tables and supplementary files (Rummagene). Names were converted to human gene symbols, whatever the organism studied; row order is not kept.

Column: 13069_2016_Article_41.nxml--Protein
Caption: RNAlater-stabilized liver pieces (**2**)  Primers used for real-time PCR transcript analysisHas1Has2Has3CCL2/MCP1CXCL1/GRO1/KCCXCL10/IP10CD11bTGFβ1CTGFαSMACOL1A1COL1A2HSP47MMP2MMP9MMP13TIMP1
Genes (9): TIMP1, MMP2, CCN2, MMP9, DDX18, COL1A2, SERPINH1, MMP13, COL1A1
